Paper: PMC9924945
Gene lists read by software from the paper's tables and supplementary files (Rummagene). Names were converted to human gene symbols, whatever the organism studied; row order is not kept.

Column: ACEL-22-e13772-s001.xlsx-Sheet1-Supplementary_Table_4_Differentially_expressed_genes_among_Clusters_0_and_5_nuclei_between_AUD_and_control_samples
Caption: the brain were identified based on their specific gene expression markers (Figure 3c, Figure **S4**)  TableS4  Click here for additional data file
Genes (76): ACTB, ANKS1B, AP2M1, ARPP19, ATP5MJ, BEX1, BEX2, BEX3, BEX4, BLTP1, BNIP3, CADM2, CAMK2A, CCDC85B, CCK, CCNI, CLU, COX7C, CYCS, DKK3, DPYSL2, DSE, DYNC1H1, DYNLL1, EIF1, EIF5, FAIM2, GABARAPL2, GABRB2, GUK1, HINT1, HSP90AA1, HSP90AB1, HSPA8, ISCU, KIF21A, KIF3A, MYCBP2, NBEA, NCALD, NCDN, NCOA7, NECAB1, NEFL, NTRK2, PAFAH1B1, PCMT1, PHYHIP, PNMA2, PPP3CA, PRNP, PSAP, PTPRA, RBFOX1, RTN1, SELENOW, SLC1A2, SLC25A3, SLC39A10, SNAP25, SNCA, SNX3, SPARCL1, SRPK2, STMN1, STMN2, STXBP1, TMOD2, TMSB10, TSPAN7, TUBA1A, TUBB2A, UBE2B, WSB2, YPEL3, YWHAH
